Gene lists read by software from the paper's tables and supplementary files (Rummagene). Names were converted to human gene symbols, whatever the organism studied; row order is not kept.

Genes (379): SUCLA2 TMED2 SLC9D1 VKORC1L1 TMOD3 TOR1B TTC9C TMEM14C UQCC3 ZNF880 TXNDC16 TYK2 ZMAT1 TIMP2 XPNPEP3 TRIM39 TXNDC17 STOML2 ZXDB TXN TPK1 TRIM38 SOCS2 ZNF329 UBL4A TPI1 WDR19 ZNF337 ZNF285 UGGT1 TXN2 THOC3 USP12 UCK2 TIFA UBN1 TRADD TMEM8B ZAP70 VTI1A UNC45A TWSG1 TP53INP1 TAMM41 TTC39C ZMYM1 ZC4H2 THOC7 YIPF1 VDAC3 TRAP1 TMEM208 TNFSF4 TTC38 TYSND1 XPO7 UBE2Z TNRC6B SOD2 WDR36 XPOT ZEB2 USP5 TUBG1 ZDHHC11 SSNA1 U2AF1 TTC39B TRAPPC6A ZNF416 URB1 TRIAP1 TOP2A XAF1 ZMYM5 TRAPPC2B VPS36 VPS4B TPX2 TNFRSF9 TRAF6 ZFPL1 TMED10 TNF XIAP TXLNG VPS50 TPRG1L ZFP62 YPEL2 ZFHX3 STAMBP TLR6 TMEM184B TMEM176A TBCEL TMX4 SMDT1 TRAK1 TPM1 ZNF101 UBALD2 TSPAN6 ZC3H15 TTC7A SIVA1 TMEM106C YIPF5 VPS11 ZCCHC24 TFB1M TOM1 SLC25A17 USP3 WDR77 UQCRFS1 YIPF6 ZNF677 TANGO6 TMEM176B SUSD6 XPO1 ULK3 TRIT1 ZDHHC6 ST3GAL4 WRAP53 TMEM256 WIPI2 SPINT2 TUBA1B ZNF394 SEC23B ZNRF1 UPP1 TIMM8A TMEM33 ZNF662 ZNF471 STAB1 TBL2 URB2 TRIM45 USP25 UBE2L6 TNFRSF1B WDR7 URM1 TNIK WIPF1 TRIM37 UROD SSR1 TSPAN32 ZNF839 TRIQK TRIB1 TRIM25 UBE2S ULK1 TCF12 IFT54 VASP TSC22D3 TSPYL4 VMP1 TSPYL1 YBX3 VRK1 VAV3 TMEM179B VPS13D ZWILCH WDR90 VAMP4 TSPO TMEM147 UBR3 ZC3H10 TRMT6 ZNF606 TBC1D9B SPAG5 TK1 TMCC3 ZFYVE1 TMEM230 TRAPPC11 TUBA1A TAGLN2 TNFAIP6 UNC13D TM7SF2 UCKL1 WAPL SNRPA WDR3 UBE2D2 TTF1 TXNL1 TRMU STMN1 TTK TIPE1 WDR5 TP53RK ZNF628 USP19 TSN TXNDC5 WDR1 TMEM245 TWNK ZCRB1 SLC25A20 TOMM70 ZNF229 WDR6 VWA8 TRAPPC1 SYNE1 WDR62 ZNF277 TMEM234 ZNF563 TTC3 TBCB TSSK4 UCHL5 ZNF831 WDR44 TYROBP ZNF557 TMEM50A ZNF232 SMN1 TRIM21 UBA5 ZC3H7A ZSCAN26 TNPO3 USP22 TRMT112 XCL1 WDR41 TRIM56 XBP1 TSPOAP1 TOB2 TMEM183A SYT11 YWHAH VMAC TRIB2 TKTL1 WDR82 SUPT16H XPC TCIRG1 TRMT5 YDJC ZNF629 TAX1BP1 VCL ZKSCAN4 SPSB2 TIPIN USP47 WDR55 TARDBP ZHX1 ZBTB6 TXNDC11 TRIM28 TRA2A WASHC2A TMED9 TSPAN31 UBA7 ZFP36 ZBP1 TOLLIP UAP1 ZNF326 TMEM121 TUBD1 TCF7 TGFB1 TWF2 VPS13A ZBTB26 ZRANB3 TOPBP1 TJP2 TSPAN14 TMEM86B ZNF140 WDR75 SYNM THRAP3 UNC93B1 UBL3 TTC1 VPS51 TUG1 ZNF592 ZBED5 UBE2E1 TGDS TOB1 XRCC1 VPS53 ZNF282 ZBTB35 ST8SIA1 TBPL1 TXK TUBB VPS8 ZNF212 TMEM238 TMEM131L TNFRSF11A ZNF768 UBE3D UBXN7 TXNRD3 ZNF43 TRIB3 VCPKMT TMEM268 ZNF597 ZNF740 ZBTB21 TRAIP TMEM138 TP53BP1 TUBA4A TEX30 UST YPEL1 ZNF799 ZSCAN21 TMTC4 TRIM5 WTAP ZNF551 ZNF408 ZWINT TOR2A TIAM1 TESK1 UGDH ZBTB14 TLR1 ZMYND11 TRMT10C TRIP13 ZNF623 ZC2HC1C TPM4 TOX2 WDSUB1 TTC17 ZNF81 TRIM32 SMAP1 UGP2 TOMM40 TNK2 ZNF446 ZYG11B ZNF281 ZNF34 WDR33 TMEM237 ZNF844 TMEM126A SUCLG1
Column: BLOODA_ADV-2025-015894-mmc3.xlsx-Gene_Sets-Unnamed_168

Genes (357): TMEM256 TBX21 TJP2 TOLLIP VPS51 TRIM34 TRAF3 TXNDC5 ZNF823 TUG1 TPD52 WSB1 TRUB1 ZNF597 TRIP13 ZRSR2 TNFSF8 TMEM238 TUBGCP2 TWNK UBE2K SLC25A5 ZRANB1 TMEM168 TNFRSF1B TPRG1 TNFRSF18 TUBA4A XIAP TMEM71 TBL3 ZNF614 TNPO1 ZFP1 SORD XYLT1 TUBD1 TOX4 UTRN TG TMEM123 VKORC1 TOR1AIP2 ZMAT3 UIMC1 SRP14 VAMP2 ZNF8 TMEM70 STARD10 TNFSF13 ZNF439 ZFYVE16 TEX30 UFC1 U2AF1 TMEM245 TRAF5 TSR3 TTYH2 ZMYND8 ZBTB45 USP28 ZBTB18 TRAPPC6A TOR1B SGCB VEZF1 ZNF146 ZNF14 ZNF567 TRMO UGCG TIGAR UBE2T TRIM36 USP6NL VTN TTYH3 THOC7 UQCC3 TMEM184B ZC3H12A TLE4 TXNRD1 ZBTB35 UBE3A TMEM160 WWP1 TSPAN31 ZMYND11 SPOP TUB TDP2 TAGLN2 TXNIP YIPF6 ZNF740 TXNL1 TUBGCP6 UBE2E3 UGP2 NOAZFP TMTC4 TNRC6B ZNF200 TNF TRMT13 TRAFD1 ZCCHC24 YIPF4 ZNF688 ZNF587 TSR2 ZNF831 WDR74 ZNF703 VILL ZFYVE27 UBR1 ZBTB4 ZNFX1 ZC3H11A TRIP4 WDR77 TRAPPC13 TSR1 ZNF354A TMPO TSG101 TMED9 TP53 TRPS1 ZDHHC4 TMEM268 UCKL1 WDR48 USP3 TRAM1 YOD1 UBE2J2 ZNF213 TLR6 UBE3D TIMM29 UBAC2 TUBB VEGFB TSPAN32 STMN1 SNX10 TTC17 TMEM219 TOP2B TRMT1 SNRNP40 YBX1 VAMP8 ZFAND2A STT3A ZFAND3 WASF2 SNRNP27 WASHC1 UBE3B YWHAZ SLC30A4 TMEM165 TUFM WNT1 TTN TXNL4A ZWINT ZNF711 TRIP12 TGFBR3 ZCCHC9 TRMT2B VPS26B ZC3H8 TMEM41A TPGS2 ZFYVE1 TRAPPC10 TSPO ZMYM2 VSIR ZNF318 TRAT1 TRMT10C TEX10 TIMM8B VGLL4 TMEM242 UQCRC2 YARS2 THEMIS TRMU UBALD1 VTI1A UBA7 TIPIN WDR81 UBLCP1 USP9X TMEM97 ZNF287 TOX ZBTB10 WDR91 STRAP TMEM223 UBE2A WBP1 ZER1 WDR47 TRA2A TXNDC11 ST3GAL6 YTHDC1 TYSND1 SPAG7 UBN1 SWAP70 VAMP5 USP31 UTP14A ZPR1 TMEM9B TSACC USE1 VMP1 TRIM11 TRIQK TTC3 TREML2 TRIB2 WDR44 TK1 VIPAS39 SLC19A1 ZBTB25 TRIM25 TFIP11 TCF12 TK2 SRM ZNF862 TRPV2 TP53I13 XRN1 ZDHHC14 TOR3A TCEA1 TACC3 VWA8 TOMM34 VPS37C ZMIZ1 USP36 SYNE2 TRAPPC1 VRK2 THBD WAC ZBTB43 TXN TMX4 WRN UBE2R2 TOP2A WIPI2 TEX9 TMEM33 TRA2B UXT TUBB2B ZNF277 ZNF512 UBQLN4 UBE2M ZNF780B TBK1 TNIP1 WDR1 WDR75 TRIM37 ZC2HC1A TRAF1 ZBTB32 ZNF256 UPB1 ZNF844 ZNF701 YTHDF2 TCF25 TRIB1 TTK WDR43 WDR90 TEC TSPAN2 UBN2 VNN2 USP8 UCK2 TTC14 TTLL4 STARD7 VPS9D1 USP21 USP47 VPS37B TUBE1 ZNF45 TMEM187 YIPF1 ZNF664 TRMT2A VPS26A ZNF496 TIMM22 TRIM59 TSPAN13 TMEM208 TIMM10 TRERF1 ZWILCH TPRN ZDHHC13 SSR2 XPOT TMEM138 TUBB2A UBC UBR5 UBL3 TWF1 XPO4 ZNF589 XPC VARS2 TRAPPC12 ZNF23 UPP1 UBXN2B USP24 TMEM183A TMEM14C YY1 UBE2B WIZ XBP1 TOX2 ZMAT2 ZSCAN32 TFCP2
Column: BLOODA_ADV-2025-015894-mmc3.xlsx-Gene_Sets-Unnamed_169

Genes (352): TOB1 TSEN34 UBASH3A UQCR10 TYMP TYMS ZBTB22 USP6NL ZNFX1 ZFR2 UBE2T TRPV2 TUFM ZEB1 TPRG1L UBXN6 UBXN4 YWHAB ZNF490 ZFYVE26 TRMT5 TOP2A TP53 WNT7A TSPAN31 TMUB1 USP36 ZNF565 ZMAT1 TM7SF3 ZC3H10 ZBTB44 WDR82 THAP4 ZBTB34 STIP1 USP24 TSPAN14 UBL3 TUBA1A SSH3 TRAF3 TK1 TIMELESS ZNF571 TSC22D1 SRD5A1 ZBTB7B WIPI2 ZNF622 VIM SRP14 TIMM17A UTRN XBP1 TPX2 ZNF496 TRMT61A TRIB3 ZFAND5 ZNF260 ZNF7 UBR7 VAMP4 XPNPEP1 ZBTB7A ZNF518B VPS28 VAMP1 ZMIZ2 UBL5 ZFP30 TUBB2A ZFP82 ZBTB40 UBE2D1 WDR19 ZBTB18 ZBED5 TMEM9B ZNF14 TICAM1 TMED2 ZNF664 UTP3 TTK ZNF516 TSPAN13 ULK1 TRPS1 WDR1 UCK2 TJP3 WEE1 ZNF224 VPS37B TMEM86A WSB1 VIPR1 UTP20 TSPO ZMYM6 ZNF34 ZNF318 TUBB2B SOD2 USP18 TTI2 WDR5 ZBTB37 UNC119B TRIM21 UBE2D2 VAMP5 TXNDC17 TSTD2 TTC39B ZMYND11 TMEM263 ZNF267 TXNRD1 UBC STAB1 ZEB2 TNFAIP1 TRA2B TPST2 ZNF329 TMPRSS3 TIMM50 TIA1 ZNF8 TEDC1 TIMM44 UBE2B TWSG1 UBR2 TMEM33 WDR81 USP4 WNT10B TAF11 TRPM2 SUGT1 ZNF644 ZNF264 TIAM1 UHMK1 TOPBP1 UTP4 XKR8 UTP11 TMEM39A VEGFA TRAPPC3 TPM3 XPOT TRAPPC1 ZNF23 TTC7B TGDS UBAC2 TTN TM9SF2 SLC43A3 TSPAN33 TOX2 WDR45 SS18L2 TTI1 SUPT16H ZNF446 TNFSF8 TYROBP TMEM116 ZNF708 TEX30 THAP11 TXNDC15 UIMC1 TBCB UFC1 ZBTB32 TSPAN6 ZNF274 TRIP4 UPF2 TSR1 USE1 USP3 TYW1 TPK1 TMEM43 UBE3B TXN2 ZNF721 YWHAH TUBB4B UBXN1 TTC32 UMPS UBN1 VRK2 WDR3 WDFY2 TIGIT ZNF771 TNFRSF4 TMEM50B USP16 UTP14A TRIM38 ZNF667 TSR3 ZCCHC2 TRAPPC8 SMC2 UPF3A WBP1 ZNF185 TYRO3 SYNGR2 ZNF831 ZNF662 VPS41 ZYG11B XPO6 ZNF799 TYSND1 TYK2 TNFSF14 TRMT10C ZMAT5 TNFRSF9 STARD10 ZNF35 UPF3B UBA6 TP53BP1 TSPAN32 VPS13B WDSUB1 WDR75 ZNF707 STOML2 TUBG2 SNX10 ZNF140 TGFBR3 TRMT10A ZHX1 ZNF777 TAX1BP1 TOR3A ZC3H12D YAF2 VAMP2 UCHL5 TPM2 ZRSR2 TRAF4 YTHDC1 SYTL2 TMEM256 TIPE2 TUBD1 UHRF1 USP20 ZNF394 STK39 ZNF785 XYLB UROD TMEM106C STMN1 TRIM44 VBP1 URI1 YOD1 UXS1 UGDH TSSC4 UBLCP1 WNT11 VAT1 UBXN2A WDR47 UGCG TESK1 XCL1 VNN1 SIVA1 UNC119 TXNIP STX11 WDHD1 ZFP3 UBR3 TLE3 WDFY1 TMEM70 TRIM32 UNG TNFRSF18 YRDC TPR ZNF614 WDR44 YTHDF2 WNT3 TIFA TOP3B TUBB ZNRF1 TRAFD1 ZBTB20 TSEN54 TUBB6 ZFYVE28 XRCC5 ZBTB1 TNFRSF25 TRAK2 TFAM ZXDB TSEN2 UBP1 TTC4 USP9X WIZ TRAPPC2L ZNF585A TAGLN2 ZBTB4 ZBP1 U2AF1 TOB2 TPPP TCF19 TRMT6 TRAPPC2 TOP1 ZNF665 TMEM53 TSNAX TUBGCP2 TRAPPC9 TRIOBP TOP2B TRAP1 ZCCHC24 UBE2N
Column: BLOODA_ADV-2025-015894-mmc3.xlsx-Gene_Sets-Unnamed_170

Genes (334): TMEM59 TUBGCP5 XPO7 SRM ZFYVE1 TREML2 UPF3B TIMM44 U2AF2 YPEL2 USF2 ZNF669 VWA5A TMUB1 UCHL3 UBXN2B UQCC2 TNFAIP8 TMEM160 ZFP36 ZFP36L2 TUBG1 UBR2 YWHAE TXN UBQLN2 TRAPPC2B ZCCHC24 ZBTB20 TYROBP WDR25 YAF2 XPC SYCE2 VPS13D ZCCHC18 TMED7 USPL1 WDR77 TM9SF1 TMEM11 TRMT10C TOGARAM2 TNFRSF4 TXNL4A TM9SF2 TXNIP UPP1 XPO6 WDR90 UMPS VKORC1 TTF2 WBP11 TRIP10 UBE2L3 ZNF800 TUBA1B ULK1 UXT TRIB3 VEGFA TUBA1A TTLL12 URB2 USP48 TULP3 WDR83OS ZNF518A TIPIN TGS1 USP11 TRAM2 WDR47 TRNT1 ZNF609 ZNF7 TOR3A ZC3H8 ZBTB37 TRIM22 YPEL1 STMN1 UQCRC1 TXNDC15 TXNDC16 ZNF157 WASHC4 SRGAP2 TMEM97 TTC27 UBE2K UQCRQ TRIR TXNRD3 TIMM8A ZNF34 YIF1B TRAF1 WDR36 VNN1 UBXN8 ZBTB4 TLR5 SMARCD2 TOR2A ZSCAN32 TRNAU1AP ZNF195 TULP2 TNK2 TTC7B TSHZ3 ZMYND8 UQCRH ZMYM2 TMEM223 ZBTB25 TRAPPC13 ZC3HAV1 ZC3H3 WDR81 TBL2 UPF3A YTHDF2 TMEM70 TSR2 TIMM17A VAMP2 TPRG1L ZNF274 TRAPPC2 UBR1 UBE2J2 ZC3H6 TONSL UBE2E2 UBE2L6 ZNF652 VAMP5 SURF4 U2AF1 TMEM222 VPS37C TP53I11 TXN2 ZNF467 ZBTB5 WASHC2A VPS36 YBX3 VPS29 TUBB4B TAMM41 TNFRSF18 ZBTB42 TRIM32 ZDHHC24 TOR1A ZNF799 ZNF808 THAP7 TMEM101 UQCRC2 TSPYL2 TRAPPC5 UBE2G2 STX7 UBE2R2 TIMM8B WWP1 ZNF207 TRAPPC6A TPST1 YIPF1 ZFAND1 TRAFD1 TPGS2 TKTL1 ZFC3H1 VPS72 YPEL3 U2SURP TSPAN5 ZNF394 UBASH3A VPS53 ZCCHC2 USP15 VEGFB ZNF703 UNC119B XPR1 VAT1 VRK2 TSG101 ZBED5 UBTF ZNF165 ZBTB14 VPS54 TMED9 UBXN11 WDR75 TERF2IP USP18 TRIM44 TXK TIFA UTP6 ZNF200 TXNDC9 TPCN2 TYMS XKR8 TMEM176B ZNF236 USE1 TCF7 UBE2F UBR7 TTK ZNF879 ZNF512B TSPAN4 UBE2H VMAC SNRNP40 TRAK2 YME1L1 UBE2Q2 TARDBP ZNF362 URM1 XRCC4 UBXN4 ZNF232 WEE1 TNIP1 UIMC1 UCK2 TIPRL USP19 ZNF506 ZFYVE27 ZFAND2A XRCC1 ZBTB48 TRPS1 ZNF93 TP53BP1 SSBP1 TPCN1 VGLL4 UTP11 ZMYM1 TTYH3 VCL VDAC3 TXNDC17 ZFPM1 TPI1 TSPAN13 TTC13 UBN2 SRP14 TYK2 FASTKD4 ZNF329 ZNF567 TWF2 TRMT11 TRMT61A TRIM11 TRAPPC3 TIAM1 ZNF791 UAP1L1 ZNF615 TRIAP1 USP3 TRIM5 TRIM27 ZNF473 TIPE2 USP34 TPD52 WAPL TSNAX TPM2 UBE2A ZNF654 WHAMM UCN TPP1 ZNF438 ZNF32 ZFP36L1 SYPL1 VPS41 ZNF493 TRIM34 UGGT1 TACC3 ZSCAN26 TXLNG TRIM66 UROD TRIOBP ZNF395 SWI5 TTC9C TRMT1L XAF1 UTP4 VDAC2 TMEM126B SLBP VEZF1 TUBA4B TNFSF10 THYN1 ULK2 TOB1 ZBTB2 UBL5 UGDH TRMO TTC4 TRAT1 VPS8 ZMAT2 ZNF600 TRAPPC4
Column: BLOODA_ADV-2025-015894-mmc3.xlsx-Gene_Sets-Unnamed_171

Genes (315): TYW2 ZC3H11A UNG WDR59 TRIM4 WDR18 XBP1 ZMIZ1 WDR44 YDJC TGDS SYS1 WAS TNRC6A WDR13 ZBTB25 VAV3 TSEN15 TSEN34 TXNDC5 ZNF692 TUFT1 TPI1 VPS37B XRCC3 ZBTB43 WDR55 ZNF667 TRIP10 TTK WTAP TSPYL1 WBP1L TRIP13 TOP2A TRPC1 TRIM26 TOMM40 TOMM34 ZSCAN18 USP34 ZNF844 TRAPPC1 USP31 UPP1 VRK3 YTHDF2 TSEN2 WSB2 TAF11 TRAPPC10 VPS13D TIPIN ZNF267 YPEL5 USP45 VEGFA TUBA1C ZNF593 VPS9D1 TMEM237 ZDHHC14 TUBB6 ZBTB6 UPB1 UBXN2A USE1 VTI1A ZNF236 TMEM165 TRAK1 TOB1 WASHC2A SQLE VAMP5 ZDHHC11 TM9SF2 SYNGR2 UCK2 UBALD2 ZNF367 TMEM229B VAMP4 TSPAN32 TP53INP1 ZFP90 TP53INP2 ZNF580 VCPKMT USP10 WDR76 UNC93B1 ZNF510 ZNF770 UBASH3B TK1 URM1 WNT10A TMEM65 TPRG1L ZMYND11 TRAPPC2B TTYH2 TTLL12 WASHC5 ZFP30 SUN1 ZCRB1 VCP ZDHHC3 TMEM9B FASTKD4 ZFYVE26 VKORC1 TRAPPC2 TEX30 SMC4 TMEM184B USP11 ZC3H7A ZNF552 ZNF862 TWF2 ZBP1 ZNF232 TRIT1 TRIM16 USP46 URB2 ZC3H12A WDR77 UBE2H YPEL3 TRIB2 ZFAT TXNL4A UBA7 TSR1 TUBB2B ZHX2 YBX1 TP53I11 YRDC TIMM9 UFSP2 ZBTB11 VSIG4 TMEM223 VRK1 TRMT6 USP47 TNFSF10 ZDHHC17 TYMS TLK1 SLC25A11 UBTD1 UBE2J2 TMEM97 YWHAG UBAP2 TNFRSF1A TRIM11 UBE2K ZCCHC10 ZFP36L1 ZNF708 TMEM258 USB1 ZNF239 TAGLN2 TTC27 ZBTB21 ZSWIM4 ZNF579 USPL1 UBE3A UGDH TMEM147 VPS26B URI1 TMEM41B UBE2W UAP1 YY1 TRIM66 WDR1 ZNF234 TRIM35 STMN1 TRAF3IP2 WBP2 YTHDF1 TNFRSF9 TUBB2A TTC3 WDR26 VPS16 TXNDC17 USP16 TBC1D10B TRIM14 TFB1M TSPAN2 USP3 TTC19 WDR90 TRAF3 UBE2C YEATS4 TSSK4 ZDHHC12 TRMT10C UBN1 VDAC3 ZNF623 TACC3 ZDHHC7 TXN2 TRIM28 ZDHHC20 TMPO TRNT1 UBE2A TPK1 UBR2 TMEM120A TNF TIGIT TNIK UBE2V1 ZNF410 TMEM14A TTC7B USP38 TSR2 ZNF652 TGFBR3 ZNF687 TOX TPGS2 TXK TXNDC9 TUBGCP2 TUBA1B XRCC1 ZEB1 TRAPPC5 ZNF141 ZBTB20 ZPR1 TNFRSF11A ZNF260 TRAFD1 TXN TFRC SSRP1 UBE2F VMP1 TP53BP1 VASH1 UNC119B TXNRD3 VPS26C ZNF395 VAPA TPST2 TRIM21 WASHC3 TRAF1 TSGA10 WDFY2 SSNA1 ZNF805 WDHD1 TUBB4B ZNF544 ZYX ZBED6 UBA6 ZCCHC2 TDRD3 ZNF185 YME1L1 UBL3 ZC3H8 ZSCAN26 WBP1 UROS UBE2G1 VIM WDR11 VCL UNK VPS13A ZNF583 ZC3H10 UQCRC2 VNN2 UBR7 ZNF200 TSPO ZNF280B TUBE1 VANGL1 THNSL1 TPD52 UHRF1 UXS1 ZBTB44 ZRSR2 ZBED4 USP22 UCHL3 USP15
Column: BLOODA_ADV-2025-015894-mmc3.xlsx-Gene_Sets-Unnamed_172

Genes (303): TRMT5 ZNF217 TMEM120A ZNF76 ZNF655 THYN1 XCL1 UBAC1 TIFA ZZEF1 VAV1 TKT TSPYL4 TPST2 TMUB1 ZNF740 ZBTB4 ZNF25 ZNF91 TRAF3IP3 TRAM2 TMEM97 ZNF213 ZNF410 STAMBP UGP2 ZNF124 TMEM14A ZNF319 SNF8 TTLL5 TNFRSF9 ZBTB43 SSBP1 TRAPPC8 UPB1 UBASH3B ZKSCAN5 WASHC2A ZXDA TIMM9 ZNF687 TRIP4 USP38 ZNF682 TP53BP1 UBXN1 ZNF516 XIAP TBL2 ZBTB21 TMED5 UBE2K WDR43 TNFRSF1B TUBA1B VSIR SSR2 UTP18 TRIM44 TRMU WDR11 TNFSF14 TFAM WWP1 UEVLD WDR7 ZNF652 ZDHHC24 YIPF2 TIMP1 ZDHHC14 YPEL2 WWC3 VEZF1 ZNF592 TRIP13 TNFRSF4 TSG101 TMEM160 ZNF80 ZNF710 UBE2D3 TERF1 URB2 ZBED5 ZNF692 VPS37B UCK2 TRIM24 ZBTB7A TNKS2 TMEM263 YPEL5 USP47 TPX2 VPS11 ZCCHC24 TFCP2 TVP23B VHL TP53 TPD52 TUBB6 VIPAS39 TIAM1 ZFC3H1 WDR91 TMEM267 TTC5 ZC3H15 TRAM1 TPM4 ZC3H7B ZNF287 TRAF5 TMEM106C ZC3H14 TMEM126B ZGPAT UBQLN2 WASHC4 TNIP2 ZFP3 YAF2 TP53INP1 WSB2 TUBA1A YEATS4 ZBTB33 UBE2S TUBGCP3 TSPYL1 XPO6 TRIP10 VIM TRIM21 VCL VSIG4 ZC3H6 ZBTB40 ZNF106 ZDHHC2 TKTL1 UPF1 UROS WDR75 TTYH3 TRIM35 USP30 UCHL3 TTK ZC3H10 TTC39C ZSWIM8 TRNAU1AP TRIM26 TXNL1 TAB2 UCKL1 TP53BP2 TMEM50B VPS35 UBE2H ZDHHC21 TXNDC16 TRIM59 ZNRF3 YIPF1 UBXN11 UNKL FYRD1 TUBB2A TUBG1 ZNF239 USP10 XPC TOR4A TOP2A TUBB VAMP1 UBL5 YIF1A WFS1 TULP4 ZBTB25 ZFP14 WAC UBAC2 ZBTB11 TSPAN5 ZNF260 ZFP36L2 ZNF23 TMEM168 ZNF841 ZNF846 TPRN TAMM41 WDR35 UBE2M UBR1 TUBGCP5 WDR18 TACC3 TXNRD1 UTP23 WDR12 TOR1A YBX3 WDR46 UBE2I UBE2B UBE3D TSPAN31 WBP1 ZC3H8 TOMM5 TXK WDR53 TRIM37 TRMT2A UBE3C WDSUB1 TYK2 TOR1AIP1 UBR7 ZNF354A ZBED6 WEE1 TGS1 WDR3 TUBGCP2 UBA2 TXNDC12 VPS36 ZNF280B VRK1 UTP20 ZMIZ1 ZW10 TTC3 TULP3 UPF3B URB1 USP1 SLC25A32 ZFP69B TRIM32 TOMM40 ZNF234 ZNF623 ZBTB10 ZDHHC13 USP6NL TIGAR ZNF606 ZBTB45 TSC22D2 WDR26 UNG VAMP4 ZHX2 ZSCAN16 USP7 USP18 TSPAN32 ZNF395 ZNF274 WDR62 UHRF2 UMPS TSR1 URGCP ZFP28 TSNAX UCP3 VASP XYLT2 ZSWIM3 TXNDC5 ZFAND5 TRIM22 TNIP1 UMAD1 WDR77 WNT11 CDC50A TRAPPC2L USP16 USP53 UST TRPC4AP UVRAG ZMAT3 VKORC1L1 WDHD1 VWA8 TRIR YWHAZ TRAPPC5 ZNF513 TNFSF10
Column: BLOODA_ADV-2025-015894-mmc3.xlsx-Gene_Sets-Unnamed_173

Genes (298): WDR77 TNPO1 VPS36 TRAF1 ZNF337 UCKL1 USP25 TRMT6 WIPF1 XPO7 UBE2D1 ZFR TRIP6 TXNDC12 U2SURP VMA21 ZNF263 ZW10 ZNF800 TMEM214 ZSWIM7 UBASH3B ZNF770 ZNF559 UBL4A TSPAN31 WDR47 ULK2 ZBTB2 UBE2S ZNF277 ZBTB40 TXNDC15 VRK3 UBL5 ZNF513 TRIB2 ZNF563 USP45 TPRG1L ZNF512 UBE2H ZFP82 UFL1 TNFRSF18 ZNHIT6 TRIM34 UBE2E1 TXNDC9 VSIR TRIM5 UBALD2 YBX3 ZCCHC3 ZNF410 ZKSCAN5 UBTD2 ZCCHC2 ZNF485 VAMP2 TGFBR2 ZDHHC18 ZBTB26 SLC25A5 TWSG1 UTP14C ZBTB41 WASF2 VPS35 ZNF397 TRIQK XRCC5 UNC50 TXNDC16 ZDHHC11 TAF11 ZNRF1 ZNF467 ZC3H12D ZNF35 ZNF711 TUFT1 XPOT TRIP10 TNFSF12 VCP VPS25 TMEM141 VCPKMT ZNF268 UTP20 USP48 YPEL2 TSC22D1 ZBED3 WDR12 VEGFA UBE3D ZNF652 TIMM8B ZNFX1 ZFYVE27 USP10 WFS1 UNKL ZNHIT2 ZBTB18 UNC119 ZBED1 TIMM44 TUBA1B ZXDC TRA2B TOR2A TRADD STT3A TMUB1 TMEM223 WARS2 TUBB USPL1 ZFX UBE3B ZC3H18 TCF19 ZFP28 TNFRSF9 WDR48 TRPV2 USP39 TSPAN3 TRIOBP SSNA1 UCHL3 TXNL4A UGP2 TPMT ZNF23 UBE2Z TSPAN17 UMPS ZSWIM4 ZNF414 ZNF764 YIPF1 UBXN2A YTHDC1 TSPAN13 UAP1 ZNF768 TIMM13 USP34 UPF3B TPM4 USP16 TRNAU1AP VIRMA TP53 UBA5 XRCC6 WDR54 WIPI2 ZNF606 UBA7 UTP11 ZFP69B TSPO TGDS VNN2 ZNF784 YES1 TRIM7 VPS37A TBCB TMEM229B VPS33A WASHC3 ZBTB32 ZMIZ1 TRMT5 YOD1 ZNF449 STMN1 TP53INP2 TAMM41 UBA3 ZNF232 ZFP36L1 VIM ZNF236 TRIM25 TIGIT UCK2 USF1 TSEN2 UBE2L6 TSPAN32 ZSCAN32 TMEM242 URM1 WDR89 TUBB6 TPI1 ZNF239 ZNF629 UBC TRIM58 WDR27 VKORC1L1 TMPO UQCRFS1 WDR26 TMEM165 TXNDC5 WDR75 TIPIN ZNF235 ZXDB ZFP36L2 WHAMM ZFP62 ZDHHC23 TSR1 VPS41 ZBTB21 WAS VCL TPRN WDR43 WDTC1 TRIM11 ZC2HC1A TXN2 TSPYL1 UBL3 TXK UCHL5 TXNL1 UVRAG TMCO1 VTI1B UBR4 TRAPPC3 ZMIZ2 TRAP1 ZNF692 TSC22D2 UTP23 UHRF1 ZBTB10 VKORC1 ZSCAN25 ZNF557 ZMYM2 ZDHHC13 ZBTB20 SNRNP25 USP9X YPEL3 ZDHHC12 ZNF704 TXN TRAM1 VPS13B ZNF281 UQCR10 ZFAND3 USP21 XPNPEP1 WDR55 XBP1 TRABD2A WDR76 TMED9 UBAC2 WNT7A UFC1 ZHX2 ZC3H12A ZKSCAN3 TSPAN2 ZNF664 TTI2 TRIM32 TACC3 UBE2M WDR20 ZFP36 TMEM64 TUBG1 WBP4 UQCC3 UBE2K XPA TMEM87A USP18 TPD52 UNC119B
Column: BLOODA_ADV-2025-015894-mmc3.xlsx-Gene_Sets-Unnamed_174

Genes (270): ZSWIM6 VCL UBE2E1 ZNF589 VAPB ZPR1 VKORC1 ZNF292 USP4 WDR36 UBXN2B VAMP4 UBTF ZNF106 ZBTB10 ZNF22 ZNF233 TTPAL UNC119B TRA2A UQCRB WDR43 TP53RK ZFP36 WIPF1 TSPAN4 VAV3 ZNF140 VPS13B UTP3 UBA2 ZBTB2 ZNF771 UBR2 UFM1 TMEM147 TPI1 ZNF708 TMED5 VIRMA TSEN54 ZCCHC8 ZCWPW2 UBA7 UBE2J2 ZBTB33 ZDHHC3 URB2 UBE2A YPEL3 UBE2K TK1 TSPAN13 UBA3 ZNF365 TTC7B USP18 ZDHHC23 ZNF566 TUFT1 TWF2 TIMM13 ZNF664 TRIP11 ZNF467 ZNF282 TNXB ZSCAN26 TRIM38 WASHC1 ZMYM5 XIAP USP45 VIM ZWINT UQCRC2 TRIP13 USP16 USP3 ZBTB39 UQCRC1 UAP1 TTC13 ZNFX1 ZBTB21 ZNF512B TG UBOX5 YAF2 WDR47 ZNF678 TRAF2 TIMP1 VAT1 ZFAND5 UQCRFS1 TBCB ZNF569 TVP23B TRIP12 YWHAB ZNF322 TUG1 UBAC1 USP14 TRIB3 ZNF592 ZNF318 VSIG4 ZMIZ1 WDR81 TUBB2A ZSCAN25 UMPS ZBTB44 SP140 ZSWIM7 UBE2V1 TTC39C UTP18 ZNF280D TTC27 ZXDC VEGFA UBE3D TYMS WDR1 UNC119 ZNF236 ZNF879 ZNF8 UGCG USP1 TRAF1 TSPOAP1 ZNF141 XPC UBB TIMM8B VPS33A TOP2A ZNF652 TSR1 TSC2 YPEL2 STOML2 TMEM97 UBALD2 ZNF513 TRAF5 VIPR1 VDAC3 WASHC5 ZNF281 UTP14C YES1 USP22 VPS4B UTP14A UBE3A ZNF260 ZNF24 UPF1 TNFRSF1B ZNF787 TUBB WDR6 ZSCAN21 VPS26B UFC1 ZBTB35 THAP7 ZBTB20 ZBTB43 TTC5 WDR74 TPX2 YRDC TNFRSF4 ZFP36L2 TXN2 ZNF619 ZNF83 ZFP69 ZBTB16 YY1 ZBTB42 TTC4 UBAP1 VPS41 ZC4H2 WDR11 TMEM41B WEE1 ZNF597 ZNF691 UBXN4 YTHDF1 TSPYL4 UNK WASF2 UBQLN1 ZMYND10 SLC31A1 XRN2 WWP2 TRNAU1AP TRIM44 ZMYM2 WDR59 ZFAND4 ZNF18 ZYX ZFX ZXDB TYW1 TSFM TRMT6 TTC17 UBE2H UVSSA UCHL5 XPOT VMP1 VAV2 XPA TMEM116 WASHC4 VPS8 TAMM41 UBE2E2 TRIM59 YDJC ZNF343 UQCRQ VGLL4 VAMP2 WNT1 WASHC3 TMEM9B TCF19 UNG UNC45A TRAF3IP2 ZFP62 TRABD STXBP2 TXN VCP TTK WNK1 YBX3 VPS28 WDR17 TXNDC17 ZFYVE1 TMEM50B WDR77 ZFAND2A WDR20 ZAP70 ZNF280B TOGARAM2 ZEB2 UBAC2 TNKS2 WWOX SSR2 TSGA10 TRA2B
Column: BLOODA_ADV-2025-015894-mmc3.xlsx-Gene_Sets-Unnamed_175

Genes (255): TPD52L2 ZNF623 WDR75 WDR55 WDR41 TUBA1B ZNF354C UBAC1 ZNF136 TUBE1 ZFP36L2 UBLCP1 ZDHHC3 TP53 ZXDC ZNF367 TSPAN31 UBA5 VIRMA TIPIN ZNF628 YES1 WWOX ZWILCH ZNFX1 SUCLA2 WDR83 TTLL3 ZNF101 USP15 TRAPPC1 ZFAND4 ZNF236 USE1 UBXN2A WBP2 TSPAN13 ZYX UBAC2 ZNF165 VPS35 VAMP5 ZMAT2 WDR24 ZBTB42 ZDHHC7 XRCC5 YPEL3 ZMYM2 ZCCHC12 VPS53 TGDS VAV1 USP36 ZFPM1 TXLNA ZNF32 UQCC2 VPS8 VRK1 TSEN2 TNFRSF1B TXNDC9 UBE2D2 ZNF346 VPS18 TTC5 VPS26B ZNF215 USP9X ZNF569 UBR3 TRIP12 TTC38 USP12 ZNF764 TXNRD3 TSLIG1 UBE2C UBXN8 ZNF239 ZFAND2A ZNF91 TRIT1 ZDHHC23 UBE2E3 ZNF710 TUBB WDR44 UBE3C UQCRC1 VPS29 TIPE1 UBL5 UTP11 XBP1 TRAIP ZBTB18 ZHX1 VPS13D TUBB6 TUBA1A UBL3 ZNF143 XAF1 WDR91 VPS11 TNPO1 TXNDC15 UNC119B ZNF691 ZZEF1 VPS9D1 UBE2S TKTL1 UCK1 WDR12 TXLNG TRADD UBE2M ZPR1 TMEM70 ZBTB20 UNC50 WBP11 YEATS2 ZNF540 UTRN VDAC1 URB2 UBE3D YBX3 ZCCHC17 TWNK TXNDC5 ZDHHC17 ZNF844 WEE1 UBR4 TRAF1 ZNF281 ZDHHC14 ZMYM4 UNG YPEL2 ZNF622 ZNF836 WNT10A WDR46 TIMM8A WDR43 WDR18 USP54 SLC39A7 TMEM165 ZNF652 USP27X ZNF706 UBL4A UTP15 YWHAB ZBTB7B WNK1 VBP1 WDR6 TCF19 TUBB2B TUBA3D ZDHHC6 ZNF780A VDR ZNF48 UBE2E1 TRIM32 ZFP1 ZNF672 ZBTB2 VMA21 UMPS TMPO TOR2A ZNF395 VMP1 TNFRSF4 TRIB1 ZNF251 ZNF146 XRCC4 ZNF638 UBE2D3 ZBTB48 VKORC1 TAF11 USP38 UQCR10 WDR3 ZCCHC2 TP53BP1 ZNF322 VCAM1 ZBP1 TRAK2 TOP2A TXN UFSP2 ZNRF1 TTC4 UBE2I TPP1 TSTD2 UROD USP46 ZFAND3 ZNF473 WDR74 ZNF763 TTC27 ZC3H15 WAS ZKSCAN1 ZBTB32 UQCRC2 USP22 TYROBP TPRA1 ZC3H7A WDR11 UCHL5 TMCO1 TXNL4A WDR62 ZNF280D TTYH2 TARDBP ZFYVE27 ZDHHC16 TYMS VPS37B UHRF1 TPRKB ZC3H18 TRMO UFC1 ULK2 TPST2 UBE2T TTLL11 USP11 ZEB1 SPATS2L ZNF280B ZNF589 VCPIP1 ZNF443 TXN2
Column: BLOODA_ADV-2025-015894-mmc3.xlsx-Gene_Sets-Unnamed_176

Genes (268): TXNDC15 ZFP69 ZNF354C ZYX VBP1 UBE2S TTF2 VPS50 USP31 UNC50 USP5 TIMM9 TOX ZNF446 VIPAS39 TUBB1 TUSC2 TXNDC9 ZBTB4 THAP7 TSHZ3 UBR7 ZCCHC4 WDR47 ZC3H8 TWSG1 UCK2 ZBTB18 VDAC2 TMEM33 ZNF141 WRNIP1 UTP18 TRIB3 TFDP1 ZNF652 WDR6 UROS TPI1 ZHX2 UFD1 ZHX3 VPS8 WDR82 ZNF780B ZMYM5 TOP2A UBC VPS29 ZNF592 TTLL1 ZNF654 ZBTB37 ZNF23 UBE2L6 ZMPSTE24 UAP1 UBQLN4 TOM1 XRCC1 TARDBP WDR74 ZFAND2A WDR89 WDR73 VPS26C ZMIZ1 ZNF394 USO1 TNIP1 XIAP YY1 ZNF263 WDR75 ZNF185 UBE2V2 VAMP2 UBE2H ZC3H3 ZNFX1 WDR45 TXNL4A TRAM1 ZSCAN25 ZC3H11A ZNF146 WRN WDR90 YWHAE ZNF653 VTI1B UBR1 ZBTB2 UEVLD ZSCAN32 WDTC1 ZFHX3 TRIP12 UBE2G1 WASF2 TRMT112 USE1 TRIM27 ZNRF2 UHRF1 WIPI1 TXNIP TRAF1 WEE1 ZNF839 UBA2 TRAF3IP2 ZEB1 VAV3 WDFY2 ZNF200 TWF2 ZNF746 ZNF251 WFS1 USP1 TTYH2 TUBA1C TYMS UBE2C YPEL5 ZBED1 UBLCP1 ZNF687 YPEL3 ZSWIM7 UGCG VCP TMEM176B TRAP1 USP46 WDR62 ZNF234 ZNF710 VPS37B UBE2G2 TUBB2A VDAC1 ZSCAN29 ZBP1 TRAPPC3 UBE2T UMAD1 TNK2 ZNF775 UQCR10 ZFP36L2 UBAC2 VPS26B TOP3B ZDHHC21 VCL ZSWIM5 TRAPPC1 TRAK1 WDR26 ZMYND8 ZFC3H1 TRAF5 ZNF558 VAMP5 ZNF207 TTC32 XAF1 ZNF518A TRDMT1 USP38 ZWINT ZNF623 TXNDC17 TMEM14C VCAM1 UGDH VPS52 ZFP36L1 VPS45 WWP2 ZDHHC18 THOP1 XPC ZFAND1 ZBTB26 ZFYVE19 ZBTB41 VMP1 ZBTB24 ZNF277 WDR12 WARS2 TXN URB2 XCL1 UQCRQ TUBB ZRANB2 NOAZFP TMED2 UBXN2B YARS2 UVRAG VPS13D USP6NL ZNF367 ZNF785 ZNF511 ZNF362 WDR53 UNC119 USPL1 TSR2 UNC45A VKORC1 WDR77 UNC119B YWHAZ UGP2 SYT11 TMEM163 ZC3H10 ZDHHC2 SQLE USP10 VPS4A UBL3 ZRANB1 TXNDC16 USP22 TUBG1 ZIK1 ZDHHC13 TUBA1B ZFR YIF1A UMPS ZNF692 TSSC4 ZNF10 XPNPEP1 UBE4B YES1 ZNF584 WDR43 TIPE1 VDAC3 ZWILCH UTP20 ZNF398 USP36 ZNRF3 UQCC2 USP11 ZNF148 TMEM208 ZNF385A UBE3D ZNF337 VWA8 ZNF671 ZNF559 ZBTB6 ZFAND5 TNIP2 ZMIZ2
Column: BLOODA_ADV-2025-015894-mmc3.xlsx-Gene_Sets-Unnamed_177

Genes (239): ZNF436 ZBTB20 WDR83OS TWF2 TOM1 ZEB1 TTC19 ZCCHC8 USP27X SQOR YWHAB UTP14A TRNAU1AP WDR73 TNFRSF9 ZNF318 YWHAH YDJC TSPAN4 ZBTB1 TPX2 ZC3H7A THUMPD3 UMAD1 URB2 UCHL5 ZNF629 WDR76 UNC45A UBASH3A TNFRSF1B WDR3 ZNF106 ZFC3H1 YIPF2 ZEB2 ZCWPW2 VSIG10 VDAC3 VCL TBL2 UBE2S YIPF3 VAV1 USP31 TIMM8A UTP14C UBE2E3 TUBA1C UTP11 ZFYVE1 WDR48 UTP15 VAMP8 WAS ZNF667 TXNDC5 ZNF646 WNT3 ZNF76 TTK UBR4 XPO7 ZNF605 ZDHHC24 VAMP2 ZNF229 ZNF91 ZFR WDR77 WSB2 YIF1B USP18 VWA8 VPS16 ZNF821 UNKL TTC28 ZNF775 WDR6 ZNF101 VPS37B UCK2 WDR75 VAMP3 ZFP69B UQCRQ TRIM16 UBE2J2 ZCCHC24 VMP1 ZAP70 TYROBP WASF2 TOB1 ZBTB43 ZNF658 ZNF394 VPS72 TOMM70 TMEM97 UQCR11 TMEM165 UTP20 ZFP28 WIPF2 ZNF17 ZBTB4 ZRANB1 ZNF579 UBXN2B ZNF385A ZC3HAV1 VKORC1 TOR1A ZFAND4 ZNF235 ZW10 UNC50 VDR ZNF281 ZFX TRIB1 XAF1 WASHC3 ZNF217 ZNF292 ZNFX1 TRIB3 TRIM59 WAPL WASHC4 WASHC1 XXYLT1 USP10 UBALD2 TXN UQCC2 ZNF467 WDHD1 WIPF1 UAP1L1 WDR37 USP47 USP16 ZNF746 VASN XCL1 UTP18 ZNF593 TUBB ZNF546 WRAP53 ZNF256 ZFP1 TRAPPC1 VBP1 YEATS2 URM1 TTC8 ZWILCH TRAPPC3 ZSCAN22 UQCC3 ZNF879 UBL3 ZNF607 ZNF398 VPS13B ZNF277 TP53INP1 USP5 WEE1 TIAM1 ZNF7 ZMAT3 UBE2K UBA2 USP28 ZNF710 UAP1 VPS33A ZFAND2A TYMP TYMS ZNRF3 VPS54 ZC3H11A ZBTB5 WFS1 ZNF83 ZNF207 TUBB2A UNG UTP6 ZNF524 XPC ZNF708 ZHX2 ZBP1 ZNF844 ZNF282 TUBB6 ZNF496 UBXN8 ZNF395 UROD WDR41 ZFP36 ZNF165 UHRF1 VCPIP1 UBE4B VPS4B TRMT1L TRDMT1 ZNF329 TSPO YIPF4 TMEM53 ZMYM5 WIPI2 ZNF862 VDAC1 ZNRF1 XRCC2 TFDP1 ZBTB35 ZNF22 ZNF230 VPS39 ZNF575 ZDHHC16 WIZ TMEM109 ZYG11B YES1 ZNF592 UQCRFS1
Column: BLOODA_ADV-2025-015894-mmc3.xlsx-Gene_Sets-Unnamed_178

Genes (216): YTHDF2 ZNF830 ZXDC UBE2T WTAP UQCRH USP3 TPM2 UTRN WDR6 TIMM9 TXNRD1 WDR81 VDAC2 YIPF6 TRIP4 XRCC2 ZNF384 WDR4 WASL ZGRF1 UBA7 ZNF12 ZFYVE1 ZNF267 ZFR TUBB6 ZC3H11A TUBB ZRANB3 XRCC5 WDR83 TMEM106C ZNF260 ZNF253 ZFAND6 ZNF827 UPF3A UQCRQ TIMM13 USP12 VPS35 WASHC5 XRN1 WDR62 ZDHHC4 XPC ZNF552 UBE2G2 ZNF232 ZCCHC9 ZYX ZSWIM7 UTP4 YPEL3 WDR36 VDAC1 ZEB1 WDR76 VBP1 TTC5 ZFP36L2 VPS13A UIMC1 TXN ZNRF1 TRMT10C TMEM97 XKR8 ZNF516 ZMYM2 WDR7 ZDHHC13 WDHD1 ZBED2 ZDHHC16 TTK TRIB1 VPS4B USP18 VPS37B ZNF593 TNF UTP6 ZNF263 VPS13B TMEM50B ZNF207 TXNL4A XBP1 TULP4 WAPL TNFRSF4 ZNF292 ZNF821 TRIM37 ZCCHC2 TOR4A YY1 UBE2I ZSWIM8 ZNF644 ZSCAN21 VAC14 TXNDC17 TSG101 VPS26C TUSC2 TSPO ZMYND19 ZNF597 WDR75 VDAC3 ZRANB1 USP28 UNC119 VPS33A ZNF211 XYLT2 VASH1 ZNF565 ZNF276 ZNF22 ZNF362 TPRG1 VKORC1 ZMAT5 UBE2M ZSCAN12 ZCCHC4 ZRANB2 USF2 ZNF251 WIPI2 UFC1 YBX3 USP1 UTP18 WASF1 UNC119B TUBG1 TXNIP USP24 ZBED5 ZNF395 TRIB2 TRNT1 ZNF532 UBR1 WDR77 TNFRSF9 UBAC1 WASF2 ZNF707 ZNF18 TEFM ZNF775 XCL1 ZNF350 WDR3 ZNF71 ULK2 ZNF202 ZNF692 THOP1 URM1 UROS TOR3A ZNF34 TOP1 TSPAN31 WDR12 ZBTB1 ZCCHC8 ZBTB32 ZNF250 ZNHIT2 ZNF622 ZC2HC1A TOP2A WARS2 VRK1 VAMP5 UBL3 UTP20 U2AF1 UNG WAS WWP1 VIM YES1 UBA2 UBE2W YRDC ZFAND4 SRF WNK1 USP6NL XPO6 ZDHHC5 ZHX2 TRIM24 TMPO ZMIZ1 ZBTB10 ZNF579 ZNF740 VCL TUFM ZNF48 VPS25 ZNF652 ZC3HAV1 ZNF24 TRIM32 USP5
Column: BLOODA_ADV-2025-015894-mmc3.xlsx-Gene_Sets-Unnamed_179

Genes (204): UBQLN2 WEE1 ZNF234 ZNF790 ZNF329 ZFAND4 UPF3B UTP14C U2AF2 ZNF622 ZNF416 YIF1B TIMM8B TPI1 VPS16 STAP1 ZC3H12A UFC1 TMEM97 WDR41 XPNPEP1 UBE2N ZNF367 WRN VSIR VPS37C XPC ZAP70 TSPAN2 TSPAN17 ZFHX3 ZNF395 THOC6 YPEL5 XYLT2 UBE2V2 TRIP13 TTLL12 UTP11 ZNF12 TP53INP1 TIMM13 YKT6 VPS36 TTLL1 UPB1 WDR26 ZNF492 ZNF598 USP40 ZSCAN30 ZFP36L2 VBP1 VASP UQCRQ ZNF189 ZNF8 USP46 ZFX TSPAN5 ZNF324 ZFP1 UBE2D1 ZNF280B U2AF1 UBE2I ZNF229 WDR54 UBP1 VDAC2 TTC39B WBP4 USP10 TOMM40 XYLT1 VDR TOP2A ZBTB42 ZMIZ1 VIPAS39 ZBTB11 TNF XPOT VAMP2 ZNF280D ZMYM2 UBA3 YWHAB ZNF638 YES1 XBP1 WASHC3 WIPF1 UQCR11 XCL1 UMPS TSPYL2 XXYLT1 UBASH3A ZNF385A XRCC6 ZBTB24 USP11 XRCC1 ZSCAN26 WSB2 ZNF267 VKORC1L1 ZFP36L1 USP39 UTP6 ZNF414 ZNF451 ZSCAN22 ZDHHC13 ZBTB20 VCPKMT ZNF365 ZNHIT3 VANGL1 UPP1 ZNF260 ZNF410 YBX3 WDR76 ZEB1 ZMYND8 ZFAND2A ZNF507 VWA5A ZSWIM5 WDHD1 VIM XRCC3 TNFRSF9 ZBTB2 UCP2 VWA8 ZBTB18 ZNRF1 ZNF318 ZNF839 ZNF865 XPO7 ZDHHC21 UTP18 ZIK1 VRK1 ZNF512B VAMP3 WDR5 TTF2 YIPF1 WDR37 USP22 ZEB2 ZNF614 XRCC5 YWHAH ZNF592 TYMS ZNF408 TMPO UVSSA ZBED5 ZFAND5 TXN ZNF655 TPP1 TUBB6 UBA7 UTP15 WDR5B VTI1B USP24 TWSG1 TUBG1 VDAC1 VDAC3 ZC3H15 TXNDC5 UCKL1 XKR8 ZPR1 ZNF841 VKORC1 TRIM25 ZFP36 TXLNA ZC2HC1A ZDHHC14 ZNF281 VAC14 ZNF658 WDR43 WDR75 ZCCHC10 ZFR ZFP82 ZNF256 WSB1 ZBTB1 USP28 UBR2
Column: BLOODA_ADV-2025-015894-mmc3.xlsx-Gene_Sets-Unnamed_180

Genes (189): ZNF141 ZYG11B ZBP1 YARS2 ZBTB22 UBXN2B TSPAN33 WNT10B WDR3 UROS ZNF282 ZDHHC18 TXNL1 ZFP28 TNFRSF9 WNT10A ZC3HAV1 ZNF597 TPD52L2 TRAF1 YIPF3 VPS25 TNFSF14 WDR7 ZFP36 VPS8 VDAC3 TUFM TXNDC12 WDR43 TMEM208 UVRAG TPT1 ZNF652 YWHAH ZNF292 ZNF841 ZNF506 ZEB1 VAT1 YBX1 WBP4 TIMM17A TYROBP TIMM17B UNC119B WDR12 XPNPEP1 WDR74 ZNF579 WDR18 WASHC5 ZFP90 UBALD2 ZFYVE1 WDHD1 ZBTB14 TNF ZNF667 ZCCHC2 UTP3 YIPF4 WIPF1 ZFYVE21 ZNF410 WDR70 VAMP4 YWHAQ VAMP7 ZNF8 ZBTB25 YWHAE ZDHHC16 ZNF609 VPS50 ZNF606 ZNF200 TXLNA UNG STYXL1 XRCC3 WIPI1 ZNF217 WRAP53 ZNF124 ZSCAN30 VPS33B VCL UTRN UXS1 TWF2 TRAK1 TTLL3 ZFPM1 ZWILCH ZNF691 ZNF267 ZFAND6 WDR76 VCP XPO7 XRCC2 WDR83OS ZSCAN26 TUBA1B ZNF384 ZNF416 VMA21 VAMP8 ZNF644 TPM4 VPS26C WASHC3 ZNF350 ZFYVE27 UFSP2 ZNF441 TSPAN5 VAV1 TTC22 ZEB2 VPS36 VASH1 ZNF239 UGCG XPO4 ZNF277 UBE2I XAF1 TXN XXYLT1 ZC3H14 ZBED2 YES1 USP47 ZNRF1 ZNF268 VPS41 ZCCHC9 TTK UBE2S ZNF711 USP54 ZNF496 YBX3 UBFD1 TRAPPC2L ZNF518A WDR33 WTAP XCL1 TNIP3 ZNF551 ZFAND2B ZNF583 ZNF600 ZNF2 ZDHHC20 ZFP64 UGDH ZNF420 TXNDC17 UQCRQ TXNRD1 TOP2A TRAPPC1 UQCR11 ZBTB7A ZSWIM7 ZNF296 TXNDC5 ZNF777 TRIP13 VGLL4 U2SURP UNC119 YWHAB VTI1A WDR81 ZNF251 WDR73 ZAP70 XRCC5 UBC TUBB ZMIZ2 WBP1L UST ZC3H10
Column: BLOODA_ADV-2025-015894-mmc3.xlsx-Gene_Sets-Unnamed_181

Genes (173): TUBA1C ZNF395 ZNF8 ZBTB26 VPS33A VASP ZNF579 TARS2 ZSCAN29 TYMP ZKSCAN8 ZNF821 TMPO ZFPM1 VCPKMT WDR76 ZNRF1 ZZEF1 ZGRF1 TSPOAP1 TOP2A WSB2 VPS4B UHRF1 VKORC1 VKORC1L1 TRIM37 ZNF571 ZNF470 ZNF652 ZNF691 TMEM165 ZMAT3 ZBTB42 TWSG1 ZYX ZC3H11A UNC93B1 UQCC1 WBP1 TNPO1 TXN2 ZSWIM8 WDR12 UTP11 ZXDB ZBTB2 ZSCAN26 UVSSA ZNF335 YPEL3 ZNF57 USP39 UBP1 ZNF358 VCL ZBP1 VCPIP1 ZCCHC2 WIPI1 YARS2 ZNF664 ZMYM3 XRCC6 ZBTB25 ZCRB1 TSPAN31 WDR54 TRADD WDR77 ZNF398 ZBTB24 WDR62 VPS45 XPOT ZDHHC20 UBA3 ZNF706 TPD52L2 ZMYM5 YWHAQ ZNF627 UQCRH ZNF790 ZDHHC13 ZKSCAN3 ZYG11B TYMS VAPA ZDHHC24 YBX3 UAP1 ZNHIT1 UQCR10 ZHX1 XRN2 U2AF1 ZFAND2A ZNF518B ZNF277 WAPL TOMM40 WDHD1 XIAP ZMYM6 UBXN8 ZEB2 YBX1 UGCG WBP1L WDR13 ZNF296 ZNF134 ZDHHC18 ZNF684 TRAM2 ZC3HAV1 YIPF4 TRIP12 TPI1 VWA5A UNC119B WDR90 ZMIZ2 WDR36 WDR74 ZNF281 UBL5 WDR46 ZNF496 WWC3 ZNF550 XYLT1 ZFYVE19 VPS39 ZNF510 TIMM8A ZNF569 URB2 TXN ZNF805 ZNF593 XRCC5 UMPS WDR83 ZNF623 ZFP36L1 VDAC1 YES1 TUFT1 VPS25 TNFRSF9 XPO6 ZNF443 ZFP62 TXNDC15 YWHAE UBE2N ZNF200 UNC119 TTYH2 ZNF771 ZDHHC14 ZNF318 ZBTB16 ZC3H14 VTI1B ZCCHC24 ZNF646 ZBTB20 WDR3 ZNHIT6 TTC38
Column: BLOODA_ADV-2025-015894-mmc3.xlsx-Gene_Sets-Unnamed_182

Genes (159): TIPIN VN1R1 USO1 VDAC3 ZFP36 ZNF3 TPI1 TRIP13 YWHAE ZCCHC18 ZNF106 ZNF274 TDP1 ZNF141 TYMS YWHAH TUFT1 ZIK1 ZNF202 ULK2 ZHX1 ZNF235 ZNF652 ZFP36L1 USP24 ZNF644 ZMYND11 ZFP82 XRCC5 XAF1 ZDHHC18 ZNF281 TRAFD1 ZNF213 ZNF879 ZNF518B ZC3HAV1 ZNF175 ZNF471 URB2 XPC ZNF655 VAMP8 ZNF263 ZCCHC17 ZNF770 U2AF1 UBL5 YIF1A UNC119B ZNF280B WRAP53 ZNF148 ZZEF1 TTC39C ZNF398 UQCC3 ZNF687 WDR74 WDR3 ZCCHC3 UFD1 ZBTB1 ZXDB ZNF32 WBP4 ZC3H7B VWA8 WWP2 ZNF600 YTHDF2 UBE2D3 ZNF83 TOP2A VPS26C ZNF771 TRIM41 ZBTB44 TXN U2SURP YBX3 VAT1 TPD52L2 ZDHHC17 ZNF414 WRAP73 TTYH2 ZBTB18 ZNF654 TUBB4B ZNF506 VTI1A TUBB ZC3H15 ZFYVE26 ZNF408 UTP14C WDR4 ZNF746 UBALD1 ZBTB42 XCL1 WDR36 YAF2 ZFAND3 TRIB2 ZDHHC13 TMPO VPS50 UCHL3 WARS2 WDR76 ZNF688 WDR45 ZNF292 ZNF232 ZNF350 ZNHIT3 WNT10A ZSWIM1 TNPO3 WWP1 UBE2J2 TRAF1 ZNF805 USP1 UBE2T UFM1 ZNRF1 ZMYM6 VKORC1L1 WIPF1 ZNF516 ZBTB49 VIM ZNF668 U2AF2 ZDHHC7 ZFP36L2 WDHD1 USP42 VDAC2 VMP1 VMA21 YWHAZ ZCCHC8 URM1 ZFAND6 ZSCAN26 ZNF557 ZNF799 ZNF317 ZSCAN9 VCPKMT WEE1 ZFR UAP1 TXNDC9 WDR13
Column: BLOODA_ADV-2025-015894-mmc3.xlsx-Gene_Sets-Unnamed_183

Paper: PMC12305223 (part 26 of 27)
